Paper: PMC7122335
Source: Rummagene, which extracts columns of genes from supplementary tables. Genes are given as human symbols even where the study used another organism, and not in the table's order.

Column: 978-90-368-1613-7_Chapter_2.nxml--naam
Caption: Een groot aantal complementreceptoren is aangetoond op verschillende celtypen (tabel **2.5**)CD35CD21CD11b/CD18CD11c/CD18CD88
Genes (14): IL11, IL4, IL6, IL18, IL7, IL10, IL17A, IL1B, IL13, IL9, IL3, IL15, IL5, IL2
